Paper: PMC3570714
Gene lists read by software from the paper's tables and supplementary files (Rummagene). Names were converted to human gene symbols, whatever the organism studied; row order is not kept.

Column: nihms404713.nxml--Nearby
Caption: We first examined the associations between all selected SNPs and psoriasis status (**Table 1**)  Top 10 metabolic SNPs associated with psoriasis status in the meta-analysis of four studiesWashU/UCSF1,2HLA-CHLA-DRABAT2, BAT5FUT2UBE2L3ATXN2, SH2B3SH2B3BRAPRBMS1TCF7L2
Genes (8): BRAP FUT2 HLA-C HLA-DRA RBMS1 SH2B3 TCF7L2 UBE2L3
